Paper: PMC10008081
Source: Rummagene, which extracts columns of genes from supplementary tables. Genes are given as human symbols even where the study used another organism, and not in the table's order.

Column: rbad012.nxml--Gene
Caption: to the manufacturer’s protocols (Takara). The primers used in this study are presented in **Table 1**  Primers for quantitative reverse transcription polymerase chain reactionALPRunx2OCNOPNiNOSIL-6TNF-αArg-1IL-4IL-10GAPDH
Genes (6): GAPDH, SPP1, IL10, IL4, IL6, BGLAP
